Paper: PMC7140022
Source: Rummagene, which extracts columns of genes from supplementary tables. Genes are given as human symbols even where the study used another organism, and not in the table's order.

Column: cancers-12-00706.nxml--Target
Caption: have been performed with NK-92 cells, including a large number of current clinical trials (**Table 1**)  Current clinical trials of CAR-NK cells. Clinical trials featuring CAR-NK cells against various target antigens and diseases which are currently actively recruiting or are scheduled to begin recruiting in the near future. Data was obtained from clinicaltrials.gov. Abbreviations: iPSC, induced pluripotent stem cellNKG2D ligandsROBO1BCMACD19HER2CD22MesothelinPSMACD19/CD22
Genes (6): FOLH1 CD22 ERBB2 CD19 TNFRSF17 ROBO1
